Paper: PMC11212338
Source: Rummagene, which extracts columns of genes from supplementary tables. Genes are given as human symbols even where the study used another organism, and not in the table's order.

Column: JEX2-3-e157-s007.pdf-1-TPIS
Genes (19): IPO9, ANXA4, VCL, MYL6, PHB2, EIF3D, CPNE8, TMED9, NME1, NINJ1, CHMP5, MMP10, PRDX1, DCD, CD70, VPS35, SCN2A, ANXA6, PHGDH

Column: JEX2-3-e157-s007.pdf-3-ARPC4
Genes (22): TMED2, NSF, EFR3A, GNAI3, DDOST, ANXA7, CD59, MMP3, MPZL1, ANXA2, TIMP1, LMAN1, TMBIM1, PLD3, EEF2, RAP1B, LIN7C, GCN1, CNNM4, MYADM, IST1, BTAF1

Column: JEX2-3-e157-s007.pdf-8-RGAP1
Genes (18): ARF6, IGF2R, FLOT2, HSPA9, RPN2, RRAS, PRPS2, APOH, NT5C3A, GSTP1, RAB23, CD151, TFG, C6orf58, RAB35, THY1, HBB, ARF4

Column: JEX2-3-e157-s007.pdf-12-TR10B
Genes (17): CLIC1, ANXA11, ACTN4, LAMC1, LRP1, CAP1, SCRIB, SPP2, RACK1, PPM1G, CD36, H2AZ2, HNRNPM, ITIH2, ASPH, TPM3, SYNC

Column: JEX2-3-e157-s007.pdf-13-RL13A
Genes (18): ACTB, AGRN, SLC30A1, EIF3F, ACLY, ACTG1, NID1, SRRM1, SDC1, NOLC1, PLS3, LAMB2, VDAC3, MIF, CSPG4, FLNA, DDX3X, SNTB2

Column: JEX2-3-e157-s007.pdf-15-S39AE
Genes (18): SERPINF1, HNRNPU, FARP1, CCT6A, ANXA1, SRSF3, PRKDC, COPA, XPOT, CSE1L, DHX15, NIBAN1, PCBP2, SRRM2, THRB, GNA11, SRSF4, FKBP4

Column: JEX2-3-e157-s007.pdf-17-PLTP
Genes (19): SRSF2, SSRP1, AFP, APOA1, RHOG, ASNS, SND1, SET, CD81, PSME3, PIP, ANO6, SRSF1, HNRNPK, RGS11, PSMD7, PZP, RAP2B, PDIA6
